Source: Rummagene, which extracts columns of genes from supplementary tables. Genes are given as human symbols even where the study used another organism, and not in the table's order.

Genes (119): MGP, TLL2, SEMA3D, CNTN4, SPP1, MMP9, SIGLEC15, EDIL3, WNT16, DEFA5, RELN, IL1R2, CPE, ADAMTS8, FGF2, FCGR3B, MUC20, OVCH1, CD8A, FCN2, NELL1, CYTL1, APOA1, THBS4, RLN2, IL17B, CXCL11, CREG2, C1QTNF1, CTSK, FOLR3, PTX3, NETO1, ACP5, CNMD, COL1A1, FGF10, HHIP, CRTAC1, THEM6, SPARC, SCGN, LAD1, CGREF1, GJA1, NXPH4, DKK2, CHIT1, CRLF1, FOLR1, ITIH3, BMP8B, COL4A6, LYNX1, MMP1, MMP3, CXCL13, OCSTAMP, DNASE1L3, FBN3, LCN8, GDF7, DNASE1L2, CCL19, KAZALD1, IL24, UCN2, DEFB1, SAA1, COL4A4, SP7, LOXL4, CTHRC1, PDZD2, OLFML2B, SCUBE3, ALPL, CHAD, TSPEAR, CCN4, PI15, CCBE1, SBSPON, ADAMTS2, GREM1, PRG4, OMD, PRSS3, BAMBI, CPN2, TNFRSF11A, NTF3, FNDC1, FCER2, PTPRZ1, SERPINF1, C1QTNF6, HTRA1, DCSTAMP, IBSP, NCAM1, RSPO2, MMP25, CSF3, CST3, BGN, WFDC2, SCG2, PAMR1, PCOLCE, CALCR, LIF, CPZ, BGLAP, IMPG1, DPP4, PRSS35, ADAMTS14, SERPINA12
Column: 41467_2019_14003_MOESM6_ESM.xlsx-Fig2_and_SuppFigs_3and4-Unnamed_1

Genes (54): CST3, FCN2, PDZD2, C1QTNF1, TSPEAR, CPN2, C1QTNF6, RELN, LAD1, SEMA3D, PTX3, CD8A, ADAMTS2, PRSS35, UCN2, NETO1, OLFML2B, CPZ, IL1R2, CHAD, CCN4, BGN, BMP8B, SCGN, MMP25, THEM6, LYNX1, FNDC1, SERPINF1, CREG2, PCOLCE, KAZALD1, FCGR3B, CGREF1, NCAM1, OVCH1, PTPRZ1, PAMR1, IMPG1, THBS4, NELL1, FOLR1, CPE, FOLR3, ADAMTS14, BAMBI, CTHRC1, DPP4, OMD, LIF, LOXL4, DNASE1L3, SERPINA12, CCBE1
Column: 41467_2019_14003_MOESM6_ESM.xlsx-Fig3B_and_3C-Unnamed_0; 41467_2019_14003_MOESM6_ESM.xlsx-Fig3C-Unnamed_0

Genes (14): MMP9, GJA1, CALCR, SPARC, SPP1, ALPL, COL1A1, ACP5, SP7, TNFRSF11A, IBSP, BGLAP, CTSK, SIGLEC15
Column: 41467_2019_14003_MOESM6_ESM.xlsx-SuppFigure_2-Osteoblast_Genes

Paper: PMC6946812
